Paper: PMC7997884
Gene lists read by software from the paper's tables and supplementary files (Rummagene). Names were converted to human gene symbols, whatever the organism studied; row order is not kept.

Column: 41467_2021_22117_MOESM6_ESM.xlsx-2D_cluster_markers-Gene
Caption: of SURF1 mutations on neuronal generation, we investigated the cellular composition of 2D and **3**  Supplementary Data 3
Genes (521): RPL12, CMBL, KPNA2, RACK1, LIMCH1, DLGAP5, SRRM4, HMGA1, MIS18BP1, PHYHIPL, CNTN2, PDLIM5, ASPM, HSP90B1, STMN1, CLSPN, LRRCC1, RBFOX2, PSAT1, SUPT16H, RPS24, DCX, RPS8, DBN1, RACGAP1, RPL27A, PRDX1, MCM10, PALMD, GNG3, ONECUT2, PTTG1, TMEM106C, TFPI2, C2orf80, GPM6B, RPS13, TYMS, CTNNA1, RPL18A, SOX3, GNG11, CCNB2, ATF3, BRCA2, PAX2, CKAP2L, ATAD2, RPL38, ATAD5, FBXO32, ELAVL3, PAX6, NTM, BUB1B, CA2, CENPW, RPS5, FTL, ELAVL4, IFITM2, AHCY, H2AX, CNN3, TTK, SCHIP1, CCDC34, RPL4, HAUS6, ATF5, KIF14, RPL17, OLFM1, ZBTB18, S100B, PCDH9, ZC2HC1A, PAFAH1B3, RPL34, EZH2, NUSAP1, RPS15A, HSPE1, CALD1, TOP2A, DNMT1, MAP6, GNG5, KIF2C, RPL9, RPS27A, KIF23, SYT1, SPDL1, CAMK2N1, RUFY2, RPL26, PBK, RANBP1, PDIA4, SPON1, CDKN3, PIMREG, TSPAN7, LAMP5, SCG2, SPC25, ARL4D, RRM1, DHFR, DUT, CHGB, FAU, RPS18, NPC2, SMC4, ATP5MC2, NREP, DLL1, APC, RPL35A, RPL23, TPX2, STMN2, RND3, NCAM1, HNRNPA1, RPL7A, MDK, KIAA0408, RPS4Y1, PTPRZ1, EPS8, RAB3C, SYT4, TMEM97, HSPB1, ZNF90, RPL14, GNAO1, S100A10, PCNA, SOX4, CEMIP2, NHLH1, CRISPLD1, CDC6, ANK3, CEP15, FAM181A, ETV1, DAAM1, TUBB, NUF2, CDK1, NEK2, S100A13, RPL37, GRIA2, PABPC1, HES6, EEF2, CENPU, CEP55, USP1, TARS1, H2AC6, EIF2S2, RPS23, RPL27, NR4A3, HMGB2, NCAPH, KIF3A, IDH2, WLS, CKS2, ARL6IP1, TPT1, KIF20B, NSG2, SGO2, SNRPD1, FGFBP3, CENPK, SMC2, RPL39, SGO1, KIF18A, PON2, DLK1, HLA-A, NACA, RPL28, NPPA, SCG3, RHOA, MGST1, RRM2, SLC1A3, BIRC5, LSM4, CKB, DDIT4, RPS9, RPL3, NNAT, SYTL2, GMNN, MYC, RPL24, LMO4, RPL13, KNSTRN, SHOX2, RPS21, NEUROD4, GNG12, ANXA2, XRCC2, PPIB, RPL11, TMPO, PTN, CLU, AUTS2, KIF15, ITGB8, UCHL1, CRABP1, RPL10A, GGCT, RPS14, UBE2C, HNRNPD, INA, RPL36, RFX4, RPL31, TH, NRXN1, ANLN, RPS11, DIAPH3, PCLO, REXO2, PLPP3, QKI, SRSF2, CCNI, RPS7, TXNIP, RPS15, BMERB1, RBP1, TGIF1, PKIA, KIFC1, TUBA1A, FBXO5, DDIT3, RPL19, CENPH, HMGB3, AURKA, CALU, NEUROG1, CDK5R1, GAP43, RPL6, H4C3, EBF1, HMMR, S1PR3, H2AZ1, ANK2, SOX9, NFIB, SREK1, H1-5, EIF1AX, CXXC5, ELAVL2, DEK, RTN1, NDNF, PCLAF, NUCKS1, GTSE1, ENO1, RPLP1, PEG10, KNL1, RPS6, SNRPD2, DYNC2I2, RNF130, CDKN1C, HOXA3, ARL4A, ZNF385D, PAK3, TGFB2, RPL5, GGH, LARS1, NASP, TIMELESS, HAUS1, CTNNB1, HSPA9, ATCAY, DUSP4, VIM, ESCO2, SPARC, EPCIP, CADM1, RPS3, KIF11, ZFHX3, RFC2, EEF1A1, BTG1, SNCG, ID4, GLO1, RPLP0, MLLT11, RPL32, RPL8, CDCA8, MCM4, ST18, HMGB1, BUB1, CDC20, MAD2L1, QPRT, ZIC1, PARP1, ENC1, NSG1, ANP32B, KIF4A, MAPT, ORC6, CRABP2, MYT1L, CKAP2, RPL18, EEF1B2, H2AZ2, COTL1, DNAJC9, CEBPD, ZFHX4, NEFM, PPFIA2, LY6H, KIF22, EIF3E, CELF4, REEP1, TTYH1, RPS4X, CCDC18, PSPH, RPL29, PRDX6, HMGN2, CENPE, RCAN1, ANKRD6, ANKRD36, RAD51AP1, ARID5B, ROBO3, SLC3A2, ID2, FILIP1, ECT2, STMN4, NCAPG, LGALS1, PAX3, CCNA2, PGM2L1, TCIM, UBE2T, MAGED1, TCEAL2, PDE10A, EPB41, LHX1, NEFL, LAPTM4B, RPS29, GSTP1, RPS20, SIVA1, MYCBP2, BASP1, CBFA2T2, RPL13A, PSRC1, FANCD2, RPS25, CCNB1, CENPN, CSRNP3, RBM39, CCND1, MAB21L2, AKAP9, TFDP2, CDCA3, SLC25A6, RPL37A, IFITM1, CXCR4, PPP1R1A, UQCRH, MND1, TENT5A, SOX11, ANP32E, CDCA2, PHF19, AP1S2, HOXB3, IGFBP5, TROAP, RPL22L1, GADD45G, RPA3, DTYMK, PRR11, CD99, MCM3, GINS2, CNR1, TUBA1B, RPS12, CENPF, GNG2, RPS10, TAGLN3, FEN1, PSMC3IP, FANCI, RPS16, CEP170, SULF1, RUNX1T1, LMNB1, SPATS2L, NMU, RPS3A, NDC80, KAT6B, RPL35, RPL10, MKI67, PAICS, PCBP4, PCSK1N, VMP1, NTRK2, RPL30, RGMB, TIMP1, NFIA, RASD1, H1-3, ID3, ARHGAP29, AURKB, PFN1, ZFP36L1, HELLS, RPS2, TACC3, MYL12A, UBL3, THSD7A, CNBP, SOX2, MAP7, ANKRD12, POU2F2, SPP1, YWHAB, FBL, TMSB10, RPL23A, SH3BGRL3, SNRPB, PRC1, NRCAM, RPS19, ZWINT, MEIS2, ZNF234, EGR1, CLDN5, SNAP25, FBLN5, PBX3, RPSA, BLCAP, C21orf58, RPLP2, PLP1, GPC2, SFRP2, HES1, TUBB4B, RPS28, LGALS3, RNASEH2A

Column: 41467_2021_22117_MOESM6_ESM.xlsx-3D_cluster_markers-Gene
Caption: of SURF1 mutations on neuronal generation, we investigated the cellular composition of 2D and **3**  Supplementary Data 3
Genes (1274): CKS2, RHOBTB3, PSME2, PTBP3, TMEM98, HOPX, RTN1, GRAMD2B, BEX5, NAGK, RAB3GAP2, KRT8, HEY2, SRPK3, IFIH1, ABRACL, IFIT1, CTSC, CDH11, MCL1, HERPUD1, SPARCL1, ZMYND10, VAMP2, HSPB8, DSTN, SLN, ACADVL, AP1S2, CXXC5, EMG1, COTL1, TIMP3, NRXN1, DST, TRIB2, FBN2, KIAA0408, BEX4, NEUROD6, FOXG1, KIDINS220, MAP4K4, ASH1L, SUSD4, TERF2IP, PITX2, ABHD6, MCU, ARL4C, TMEM45A, P3H2, NBPF10, KCNK1, EIF5AL1, CLIC6, RSPH1, BLVRB, GNG4, SNAP25, RAPSN, DPCD, MAPT, APCDD1, TRIM63, PPP1R3B, SGO1, ID3, PDLIM7, IFT57, PARP14, FILIP1, BST2, SH3BP5, PRDX6, MRPS6, MLLT1, SOX5, SVIL, ITM2B, THSD7A, VMP1, IFIT2, BASP1, CRABP1, DDIT3, OVOL1, CCDC74A, PLEKHF2, ATP1B2, CLDN1, DNAI4, AKAP14, TCTN1, CELF2, CNIH4, KIFAP3, COL6A2, TNFRSF19, FST, GFAP, KIF1A, QKI, RECK, SP1, C5orf15, S100A9, TMEM35A, KIF1B, TUSC3, SLCO3A1, MYOF, TMSB4X, HES5, MAGEF1, SPAG5, CEP170, IGFBP6, MYH3, IFI16, GPM6A, OAS1, CCSAP, FAM107A, KRT6B, PSAT1, TPM2, TIMP1, CENPF, IL36G, DPPA4, IGFBP4, SLC17A6, KIF23, S100A10, C1orf105, IL17B, GADD45G, CLASP2, AURKB, NR4A2, APC, GJA1, ISG15, SCG2, SPAG1, ERRFI1, MGP, APLP1, TRPM3, HMGCS1, SPATA17, WDHD1, TACC3, HMGB2, YTHDC2, CALD1, DDX60, CKAP2L, WWTR1, DYM, JTB, DBI, RBP1, SULT1A1, GET1, EMX2, PLAU, CDCA3, CRYAB, RHOQ, GRN, VGLL3, SELENOW, CNTNAP2, POU5F1, KRT14, TSPAN3, NEFL, DSP, TOP2A, FBLN1, UGP2, MITF, JUNB, CKB, UTP14A, SMAP2, HSPA9, CYB561, IGFBP3, NUPR1, AKAP9, JUN, NAP1L1, NDRG4, BMP7, UBE2W, TAGLN3, NEDD9, SRGAP1, EFHC2, MYBPC1, RBPMS, IGDCC3, UBE2T, LAMP1, NUDT3, FZD6, DNAJC5, NET1, SPPL3, DYNLT1, HTRA1, SLC38A1, BEX1, PLP2, MND1, NELL2, FABP4, TCEA3, F3, VIM, ANXA1, QPCT, PKIA, MACO1, KPNA2, APOBEC2, CDV3, CD164, HMGN2, GLTP, SGO2, BCL11B, SARAF, TRIM2, PDZD8, EML4, LGALS1, CYSTM1, S100A11, APOBEC3C, PDE4DIP, PHLDA2, TEX9, NPHP1, PMEL, PLPP5, CCDC18, SYT11, DAPP1, CEP70, ENKUR, CDO1, F2RL1, TMEM14B, GEM, DDX19B, CLXN, BEX3, ANKRD12, CDC20, CDC20B, KRT13, NTS, NDFIP2, HMGB1, DNALI1, GSTP1, SACK1D, IFT22, VCAM1, CFAP45, CCND2, CDH15, MPZL2, LCA5, LZTFL1, GID8, BMP4, PIGG, WNT7B, CAVIN1, COL22A1, DPYSL3, JPT1, LEF1, WNT2B, NR4A1, RPE65, MAP2, SCG3, MNS1, ARL6IP5, MIS18BP1, MX1, TMEM59, YWHAG, CCN1, PLXDC2, CFAP90, CEP126, NDC80, OMG, RTL8C, TGFBI, CEBPB, TMEM38A, TMEM54, TSPO, RAP2B, HLA-B, RAB11FIP1, RHOBTB1, C6orf118, NAV2, TNNC2, FILIP1L, APOBEC3A, TTN, TPM4, SOX9, RAD21, LHFPL6, TPGS2, NTRK2, ZIC2, RNPEP, CCNI, DUSP1, YBX3, KREMEN2, KIF11, MYL1, GPC3, NFIX, C6orf62, SIX1, SLC35F5, USP44, PTPRZ1, ARL8B, HSP90AB1, ACTN2, DES, TSPAN5, ATRX, SLC35G1, SHFL, SP110, FHIT, MTUS1, FTH1, GFRA1, ZNF655, MOK, WNT10A, PEF1, HJURP, LMOD3, COMMD9, SYT4, KLF4, ARL6IP1, CCDC8, CRABP2, TNNT2, ECT2, ZFYVE16, CDKN2D, SERPINB5, KCTD1, IGFBP5, SLC31A1, NEXN, NMU, MYLIP, ZFHX3, AKR1B1, VSNL1, SLC10A3, SLC1A3, CXADR, MLF1, SAT2, SOX11, CENPU, NUCKS1, HSBP1, SAT1, NR2F1, LBR, KTN1, IFI6, COL1A2, SH3KBP1, CKM, CDH1, STK17A, SOX15, CD70, PPFIA2, RPL41, PTPN14, FOLR1, ARHGAP1, SPRR3, CTBS, ATF3, SPRR1B, NOVA1, CXorf38, MAP1LC3B, GNAO1, IFIT3, TNNC1, PIM3, RBFOX2, IL6ST, FOS, EIF2AK2, TAGLN2, CFAP276, MT1X, ETS2, ANP32E, COL18A1, FGF12, CXCL14, NEUROD2, INSM1, ACBD3, TMPO, PBX3, PIMREG, MACF1, B2M, DCAF6, STIM2, CNN3, IL1RN, DEPDC1B, ARHGAP11A, DNAJB1, OSBPL1A, WIF1, MAPK6, CAST, NPY, CPE, AOPEP, GPR37, TRIM16, LIN28A, KLF6, ALDH3A2, UBE2C, ATF5, NFIB, MYL11, KRT15, MEF2C, TSPAN6, SNX17, EFNB2, TAGLN, SULF1, AK7, PRDX1, CAMK2N1, CD9, S100A8, CSTA, HSPB3, KLF5, TTYH1, SLC13A4, FNBP1L, GRM8, BID, HDIP1, RNF11, BTG2, CDK5R1, TLE5, TFAP2A, AP1AR, SERPINB13, JUP, PACSIN3, FRMD4B, EMC2, SYK, COBL, SERINC1, SDC2, ZFP36L2, MYOG, CENPA, VCAN, TES, CASP3, KANK1, ZNF106, TAPBP, MYL12B, PRNP, RBM47, CFAP144, DAB2, FOXP1, IRS1, GAP43, TYMS, MAP3K19, PEA15, APP, RACGAP1, SYNE2, DAP, RPS4Y1, HOATZ, NAPA, DSC2, MAP1B, SFRP2, SDC1, ETV1, TUBA1A, DLK1, FXYD6, FABP7, CCDC170, BBOF1, FLVCR1, BCL11A, GNG12, BMP2, CAV3, SNRPF, CYP1B1, CDCA8, MICOS10, CTSD, CRMP1, SLIRP, PPP1R1A, IGF2, NUCB2, HEY1, CDCA2, CCNG2, SMC4, TFAP2B, RHCG, MAPKAP1, COL3A1, CEP55, HSPA1A, CNRIP1, ACTA1, ADAMTS1, CFAP36, REL, ANLN, HOXB2, NECTIN1, DSG3, NASP, PACSIN2, VGLL4, WNT3, RASSF7, SERF2, ST6GAL1, N4BP1, DMKN, HLA-E, MEST, REV3L, ARL13B, ADISSP, TNFAIP3, PPP1R17, TMEM131L, MAP6, ALPK2, LRRC17, CEBPG, LMNA, RAB25, PHGDH, LSAMP, PPP3CA, DKK3, OLIG3, ALDOA, MARCKSL1, SGCD, FAM89A, CIMAP3, TPX2, SLC5A3, NFKBIA, MYOT, CFAP96, TNNT3, HSPB1, DCX, PEG10, PRC1, MAF, G2E3, UBE3B, COL6A1, CEBPZ, IGFBP7, BAALC, DBN1, RPS6KB2, TP63, ACTC1, CXXC4, PLSCR1, MEIS2, AQP3, CMIP, CFAP126, VAV3, BAMBI, RSPO2, CYLD, NUDT4, CHRNA1, CCNB2, THRA, RUNX1T1, SHD, TRAM1, HOMER1, FANK1, MSANTD4, DDAH2, CAV1, CLU, RPS3, BTBD10, SPATS2L, DDAH1, PRTG, VAT1L, SLC39A12, SERPINF1, MAP9, LDLR, CETN2, IER3, SFRP1, ARL4A, PON2, PMCH, PDLIM3, KIF21A, CDH6, SYPL1, TPD52L1, L1TD1, DRC1, NUSAP1, RANGRF, IVL, ZBBX, FTL, ANK3, JAK1, CCNA2, DLGAP5, PDE11A, PCP4, LYPLA2, IFI30, MARCHF6, APOE, PLK2, PAX6, CLDN7, SPAG6, KIF20B, PIP5K1B, ZBTB18, DBF4, CD82, MYL12A, GALNT10, CTXN1, RPL7A, FRMD6, PPP2R3B, NEFM, RNASEH2C, ROGDI, RBM24, ATP2A2, IGFL2, CERS4, CP, CCL2, APLP2, DCAF10, NFE2L2, H2AX, DAZAP1, SLC15A4, BHLHE40, ATXN7L3B, KIF5C, EGR1, NCAPH, LYPD3, GPRC5B, NHERF1, SHTN1, TMEM231, PPIC, WNT5A, LYPLA1, KLHDC8B, COMTD1, PPP2R2B, FLRT3, RND3, MIF, MORN2, LMCD1, ZMAT3, FNDC5, TNNI2, CCNB1, BHLHE22, CST3, ZIC1, CRIP2, ZNF750, HCFC1R1, RAB11B, CDKN3, MAP3K8, BIRC5, EPM2AIP1, SOSTDC1, FAM171B, LBH, EDNRB, SPINK5, REEP5, MCM4, YWHAZ, GBP1, PGM2L1, DYNLT5, RSPH4A, SPARC, BIN1, SPRR2D, CCN2, FGF9, SERPINB2, TPBG, CHRND, LGI1, HOXA10, ARHGEF39, INA, NES, NCALD, CENPE, ANXA2, ASPM, AMER2, SERBP1, VASH2, MYBPH, KIF5A, PAFAH1B1, MAD2L1, S100B, KIF9, SLF2, KRT6A, DYRK1A, TTK, CCDC112, FOSB, NNAT, NCAM1, TSPAN7, NLRP1, CEBPD, NCOA3, WSB2, ADAM9, NME5, LGALSL, CCDC181, CALM1, MFAP4, SPAG17, OLFML3, TMEM40, PARD6G, PALMD, MYC, SGCG, PMAIP1, SELENOP, CCDC39, PSENEN, KIF3A, CENPH, PRR11, ONECUT2, BUB1B, TM4SF1, ELAVL3, DRC8, HSPA5, RUFY2, PCSK1N, SGCA, STRIP2, CFAP43, SOHLH2, CYRIA, FIGN, SPIN1, CAPG, GTSE1, ZIC5, NKAIN4, VCL, KRT23, GJB2, SLITRK2, MYH7B, S100A14, ERBB2, CD55, B3GAT2, NEUROG1, RAB29, CSRP2, ZFP30, NUF2, GALNT11, PPP1R15A, CKAP2, FOXJ1, CHMP1B, DEK, NEK2, SYNE1, PARM1, S100A16, ARPP21, BMPR2, WRNIP1, HTR2C, LRRN1, GDF15, CCDC146, ARHGAP29, CIMAP1B, TUFT1, NCAPG, TNFRSF12A, RBMS1, CDKN1A, SOX4, ATP11B, CBX1, KLHL41, PAM, LMAN1, UBL3, POU3F2, NFIA, COLEC12, KIF22, TMSB15A, CIB1, CXCR4, SULT1E1, HMMR, MAFF, POLR3G, LDHA, RNF187, AKAP12, CDK1, PPP1R13L, NLN, DNAAF11, PDLIM5, PIERCE1, PPM1K, PLTP, PKM, ARID5B, HOMER2, ELL2, PRKAR2B, BUB3, SLC16A10, SPATA18, PJA2, ARL4D, YWHAQ, SFN, SCARB2, MRPS9, KRT10, FBXW7, GABARAPL2, SEMA3D, PARP9, THY1, STAT2, CKAP5, CACNA2D1, MKI67, SLC3A2, CLCA2, ITGA6, P4HTM, RBMS3, DOK5, TUBA1B, PRR5, DEPDC1, RAB2A, ZBED1, FHL2, NR3C1, HTATIP2, SETX, CAPSL, STMN2, NFKBIZ, GNG3, PATJ, DRC9, ATP6V1G2, HMGB3, LAPTM4A, FEZ1, MLLT11, DTNA, KNSTRN, SDCBP, FXYD3, PTGDS, ARF4, ELK1, ZNF561, MX2, ARMC3, TRAPPC6B, MASTL, GCLM, SNCG, KLF3, LY6E, ZNF143, PALLD, KCNE2, NPNT, GOLM1, SPDL1, UBE2B, HINT3, PHACTR2, CDKN1C, SLC4A5, POSTN, GON7, PHLDA1, SLIT2, CXCL2, JUND, ABLIM1, RSPO3, RUFY3, MYOD1, KRTDAP, KRT5, TCEAL7, LPGAT1, TUBB4B, ENO3, HP1BP3, ADGRG1, PTN, SERPINB3, H2AC6, CLDN5, FSAF1, COL17A1, EZR, BSDC1, NSG1, NDN, CCDC80, ZIC4, WLS, DSC3, ADM, NREP, PSRC1, GUK1, RARRES2, KIF2C, NCOA7, TCEAL2, LMO7, ZEB2, RHOV, MASP1, ATP11C, CSRNP1, LGALS3, HES1, IGF1, IAH1, CTNNAL1, PBXIP1, KRT1, GCHFR, CCDC30, NICOL1, PTTG1, SPA17, KCNJ13, ELF3, SPMIP6, MAGEH1, CFAP210, KRT18, PAFAH1B3, TTC3, TAC1, PTHLH, KIF20A, NQO1, CASP1, NSG2, TTR, ELAVL2, POLR2L, SORBS2, GRHL1, KIAA1217, CSRNP3, CFAP300, PERP, SELENOM, GPM6B, DCN, ABHD2, LIMA1, RTN4, KRT17, PDE5A, FRMD3, PLEKHA5, UCHL1, ELF1, PLPP3, GNB1, C11orf96, TMEM165, LMNB1, INPP5F, SERPINH1, HIPK3, KIF4A, CLDN4, TNFAIP8, SPINT2, SYT1, FABP5, LGALS3BP, SYT6, RASD1, DLL3, TPPP3, EPCAM, FAM81B, NEK11, TCF4, NHLH1, PLK1, YWHAH, SLC2A12, NRN1, FGFBP3, FAM91A1, STAT1, SMPX, HSD17B12, CD59, TMSB10, CALB1, H2BC5, FAM229B, PLS3, PLAGL1, SEMA6A, HRC, HELLS, JAM3, TCF7L2, UCK2, NDRG2, OTX2, LUM, MSI2, PRRG4, TPM1, AURKA, ZFP36, REEP1, MSX1, H2AZ2, NEB, KRT19, IFI44L, EGFR, TUBA1C, GADD45A, FAM177A1, GADD45B, TNNI1, TIMMDC1, ECEL1, SEC11C, SAMD11, LRRIQ1, CAPS, TAF3, MRLN, FGFR2, DAAM1, COX7A2, GNG2, TMEM38B, NT5C3A, POU3F3, RRBP1, EPB41, DCPH1, SPEF2, EFHC1, TRIM55, CD63, ENC1, LIX1, SRRD, ARMCX3, OLFM1, RTN3, DNER, TMEM47, PCLAF, IFITM1, COL1A1, MYH8, LUZP2, EFHD1, SLMAP, NDFIP1, CFAP95, CNN2, CYB5A, TACSTD2, TNNT1, GBP2, TBX3, NEDD4L, GPNMB, TECR, CCNO, STT3B, SOX3, STMN1, KRT16, AFAP1L1, SMIM11, BUB1, IRF7, GCC2, OCIAD2, TSHZ2, RPRM, ELAVL4, MYL4, IFITM3, LAMB1, TUBB2A, RAB9A, PPP1R7, IFI44, RNF217, VAMP8, IFI27, SOX8, PBK, SNCA, MEX3D, CAP2, NECAB1, PDCD4, CASQ2, SP100, SEMA3C, DHRS3, KIF15, MXI1, TSTD1, RGS16, PLD3, INSIG1, LMO4, SHISA2, IFITM2, SQSTM1, BLCAP, UNC45B, SLC20A2, FAM216B, ID4, PARP1, BEX2, LHX2, ITM2C, S100A6, PPM1N, SPAG16, ZFHX4, LAD1, ROPN1L, HES6, STMN4, SLC7A6, GOLM2, PLP1, CFAP298, USP22, TUBB2B, MGST1, HMGA2, NR2F2, KIF14, MXD1, PAK3, ALDH2, UBC, TRDN, PLAAT3, PCBP4, GABRB3, GYPC, CA2, GAR1

Column: 41467_2021_22117_MOESM15_ESM.xlsx-Table_S12-Primers_and_sequences
Caption: Primers, sgRNA, and HDR templates sequences are reported in supplementary Supplementary Data **12**  Supplementary Data 12
Genes (31): NR4A2, GAPDH, LMX1B, DCX, TH, LMX1A, NTN1, DPPA4, SLC6A3, PDK3, MT-ND1, EN1, DNMT3B, NANOG, SPON1, GATA3, ACTB, SYP, ARX, MYC, NKX2-2, GDF3, LDHA, SYT13, PSMD1, NDUFV1, SCN7A, KCNQ2, LHX2, SOX2, PPARGC1A
